Source: Rummagene, which extracts columns of genes from supplementary tables. Genes are given as human symbols even where the study used another organism, and not in the table's order.

Genes (7): SIRT6 SIRT4 SIRT2 SIRT1 SIRT5 SIRT3 SIRT7
Column: v1.xml-TABLE_1-Sirtuin

Paper: PMC13740005
